Paper: PMC12516017 (part 2 of 2)
Gene lists read by software from the paper's tables and supplementary files (Rummagene). Names were converted to human gene symbols, whatever the organism studied; row order is not kept.

Column: ECE3-15-e72283-s002.xlsx-Table_S13-Unnamed_9
Genes (2495): A1BG, AAK1, AARS2, ABAT, ABCA13, ABCB1, ABCC1, ABCC11, ABCC4, ABCD1, ABHD10, ABHD16A, ABI2, ABL2, ABLIM2, ABR, ABTB2, ACAD9, ACO1, ACOT7, ACOT9, ACP5, ACSBG1, ACSL3, ACSL4, ACTG1, ACTN1, ACTN2, ACVR2B, ADAM12, ADAM17, ADAM19, ADAMTS17, ADAMTS2, ADAMTS4, ADCK1, ADCY2, ADCY7, ADGRD1, ADGRE1, ADGRG1, ADGRL1, ADGRL3, ADGRL4, ADGRV1, ADK, ADORA1, ADORA2A, ADPGK, ADRB1, ADRB2, ADSS2, AFAP1L1, AFF2, AFG2A, AFTPH, AGAP1, AGAP3, AGBL3, AGO2, AGPAT3, AGPAT4, AGRN, AHI1, AHNAK, AIFM2, AIMP2, AK3, AKAP10, AKAP13, AKAP5, AKT3, ALDH1A2, ALDH2, ALDH3A2, ALDH3B2, ALDH4A1, ALDH7A1, ALG13, ALG9, ALK, ALKAL2, ALOX12, ALOX15, ALOX5, ALPK2, ALPK3, ALPL, AMD1, AMH, AMN, AMPD2, AMPD3, AMZ1, ANAPC1, ANGPTL6, ANHX, ANKFY1, ANKRD11, ANKRD17, ANKRD24, ANKRD27, ANKRD33B, ANKRD53, ANKRD6, ANKRD65, ANKS1A, ANKS6, ANO6, ANO7, ANOS1, ANTKMT, ANTXR2, ANXA5, AOX1, AP1B1, AP1S2, AP2A2, AP3B1, AP3B2, AP3D1, AP5B1, APBA1, APBA2, APBB2, APLP1, APP, APPBP2, AQP1, ARF1, ARFGEF3, ARHGAP21, ARHGAP23, ARHGAP24, ARHGAP26, ARHGAP31, ARHGAP36, ARHGAP39, ARHGAP6, ARHGAP8, ARHGEF1, ARHGEF10, ARHGEF10L, ARHGEF12, ARHGEF16, ARHGEF18, ARHGEF19, ARHGEF25, ARHGEF28, ARHGEF3, ARHGEF37, ARHGEF4, ARHGEF6, ARHGEF7, ARID1B, ARK2C, ARL4C, ARNT2, ARPC2, ARPC5, ARSG, ARX, ASAH2, ASAP1, ASAP3, ASB3, ASCC2, ASMTL, ASPH, ASPNAT, ASXL1, ASXL2, ATCAY, ATF1, ATG4B, ATP11A, ATP11C, ATP13A2, ATP1A3, ATP2B4, ATP5ME, ATP6V0A2, ATP6V1C2, ATP8B1, ATP8B3, ATP9B, ATRN, ATRNL1, ATXN2L, ATXN3, ATXN7L1, AUH, AUTS2, AVEN, AZIN2, B3GLCT, B3GNT3, B3GNT8, B3GNT9, B4GALNT4, B9D1, BACH2, BAG5, BAHCC1, BAIAP2, BAIAP3, BANK1, BANP, BARHL1, BAZ1B, BBOF1, BBS5, BBX, BCAP31, BCAR3, BCAS3, BCKDHA, BCL11B, BCL2, BCL2L14, BCL3, BCL6B, BCL9, BCL9L, BCOR, BCORL1, BEGAIN, BEND4, BEND6, BEND7, BEST4, BFSP1, BICRA, BLK, BLVRB, BMAL1, BMERB1, BMP7, BMP8A, BMPER, BOD1, BOK, BOLA3, BOP1, BPIFC, BPNT2, BPTF, BRCC3, BRD2, BRD3, BRF1, BRINP2, BRSK2, BRWD1, BTBD19, BTBD9, BTD, BTLA, BTN1A1, C1QL1, C1QTNF1, C1QTNF4, C1RL, C2CD4C, C3, CA1, CA10, CA5A, CA5B, CAB39, CABLES1, CACNA1B, CACNA1C, CACNA1D, CACNA1G, CACNA1H, CACNA2D4, CACNB3, CACNG3, CADM4, CALD1, CALHM6, CALM3, CALML4, CALY, CAMK1G, CAMK2B, CAMK2N1, CAMK2N2, CAMKK2, CAMTA1, CAMTA2, CAP2, CAPN15, CAPN2, CAPN5, CAPRIN1, CAPZB, CARD8, CARM1, CARMIL1, CASKIN1, CAST, CASTOR1, CASZ1, CAT, CATSPERE, CATSPERT, CAVIN1, CAVIN2, CBARP, CBFA2T3, CBS, CBX2, CC2D1B, CC2D2A, CCBE1, CCDC120, CCDC124, CCDC170, CCDC186, CCDC40, CCDC42, CCDC57, CCDC69, CCDC71, CCDC80, CCDC85A, CCDC92, CCDC92B, CCDC93, CCIN, CCN4, CCNL2, CCR10, CCR6, CCSER1, CCSER2, CD151, CD177, CD6, CD74, CD8B, CDA, CDC25B, CDC42BPB, CDC42EP1, CDC42EP4, CDC5L, CDCA7L, CDH11, CDH15, CDH23, CDH4, CDHR5, CDK17, CDK18, CDK19, CDK20, CDK2AP2, CDK5R1, CDK5RAP2, CDK6, CDK8, CDKL4, CDKN1C, CDO1, CDR2L, CDS2, CEBPE, CELF2, CELF3, CELF4, CELF6, CELSR1, CEMIP2, CENPE, CENPF, CENPP, CENPV, CEP104, CEP43, CERCAM, CERK, CERS1, CERS2, CES3, CFAP20DC, CFAP45, CFAP61, CFAP74, CFAP91, CFD, CFHR5, CFL1, CFP, CHCHD3, CHD3, CHD6, CHD7, CHFR, CHI3L1, CHKA, CHN1, CHRAC1, CHRM3, CHRM4, CHRNB1, CHRNE, CHST11, CHST12, CHST14, CHST2, CHST7, CHTF18, CIB2, CIMIP2B, CINP, CIPC, CKAP2, CLCN1, CLCN2, CLCN5, CLDN11, CLDN19, CLDN23, CLEC16A, CLEC4G, CLIC5, CLIP1, CLIP4, CLMP, CLN3, CLN6, CLN8, CLPTM1, CLSTN1, CLSTN2, CLYBL, CMIP, CMSS1, CMTM3, CMTM4, CMTM5, CMTM7, CNDP1, CNKSR3, CNOT3, CNOT6L, CNR1, CNST, CNTN4, CNTNAP1, CNTNAP2, CNTNAP5, CNTROB, COG5, COL11A1, COL15A1, COL16A1, COL19A1, COL23A1, COL25A1, COL26A1, COL4A2, COL4A4, COL5A1, COL8A1, COL8A2, COLEC12, COPS7B, COQ8A, CORIN, CORO6, COTL1, COXFA4L2, CPAMD8, CPED1, CPNE7, CPNE8, CPPED1, CPSF7, CPT1A, CRABP2, CRACD, CREB5, CREG2, CRELD1, CRHBP, CRISPLD2, CRLF2, CRTAC1, CRTAP, CRTC3, CRYBG2, CSF2RB, CSMD3, CSNK1G2, CSPG4, CSRP2, CTDP1, CTDSP2, CTIF, CTNNBIP1, CTNNBL1, CTPS1, CTSD, CTSH, CTSZ, CTTNBP2, CTU2, CTXND1, CUEDC1, CUL4A, CUX1, CWF19L2, CXCL12, CXCL16, CXXC5, CYSLTR2, CYTH1, CYTH3, D2HGDH, DACH1, DAG1, DAGLA, DAPP1, DBNDD1, DBNDD2, DBP, DCLK1, DCLK2, DCTN2, DCXR, DDR1, DDX3X, DDX46, DECR1, DEF6, DEF8, DENND1B, DENND3, DERL1, DGKZ, DHX32, DHX57, DIAPH1, DIAPH3, DIDO1, DIPK1B, DIPK2B, DISC1, DIXDC1, DKK3, DLG1, DLG2, DLGAP1, DLGAP2, DLGAP3, DLGAP4, DLK1, DLL1, DLL4, DLST, DLX3, DMD, DMGDH, DMPK, DMRT1, DMRT3, DMRTC2, DNAAF3, DNAAF6, DNAH10, DNAH17, DNAH2, DNAH9, DNAI2, DNAJA4, DNAJB11, DNAJC19, DNAJC6, DNASE1, DNLZ, DNMT3B, DNMT3L, DOCK10, DOCK11, DOCK3, DOCK4, DOCK5, DOCK6, DOCK9, DOK6, DOK7, DOP1B, DOT1L, DPEP1, DPF3, DPP6, DPP7, DPYSL3, DRC5, DRD4, DRP2, DSCAM, DSG2, DST, DTNB, DTNBP1, DTX1, DTX4, DTYMK, DUSP10, DUSP22, DYM, DYNLL1, DYSF, E2F3, EBF1, EBF4, EBPL, ECI1, ECT2L, EDA, EDAR, EDEM1, EDF1, EEA1, EEF1AKMT1, EEF1AKMT2, EEFSEC, EEPD1, EFCAB11, EFCAB12, EFHC1, EFL1, EFNA1, EFNA5, EGFL6, EGFL7, EGFR, EGR3, EHBP1, EHBP1L1, EHD1, EHD4, EHMT1, EIF4E3, EIF4EBP2, EIF4ENIF1, EIF5A, ELF2, ELFN1, ELL, ELMO1, ELMO2, ELP2, EMC1, EMID1, EML1, EML5, ENDOD1, ENOX1, ENPP4, ENTPD5, ENTREP2, ENTREP3, EPAS1, EPB41, EPB41L2, EPB41L3, EPB41L4A, EPHA1, EPHB1, EPHB3, EPHX1, EPN1, EPN2, EPOP, EPS15L1, EPS8L1, EPS8L2, EPX, ERFE, ERI3, ERICH4, ERRFI1, ETS1, ETV2, ETV5, EVA1B, EVC, EVI5L, EVL, EVPL, EXD3, EXOC2, EXPH5, EXT1, EXT2, F10, F11, F2R, F2RL1, FAAH, FAAP100, FADS3, FAH, FAIM2, FAM110A, FAM114A1, FAM120A, FAM163B, FAM167A, FAM168B, FAM184B, FAM193B, FAM217A, FAM222A, FAM229A, FAM3B, FAM43A, FAM78B, FAM89A, FANCA, FANCC, FANCI, FANK1, FAR1, FARS2, FAT1, FAT3, FBLL1, FBLN1, FBN1, FBN2, FBN3, FBXL17, FBXL4, FBXO21, FBXO25, FBXO33, FBXO7, FCER1A, FCGBP, FCHSD1, FCMR, FCRL3, FCRL4, FDFT1, FER, FER1L5, FER1L6, FES, FGD3, FGD6, FGF10, FGF13, FGF2, FGGY, FHIP1A, FHIT, FHL1, FHOD3, FIGNL1, FKRP, FLNA, FLT3, FLYWCH1, FMC1, FN1, FNDC1, FNDC11, FNDC3B, FNTB, FOXD2, FOXK1, FOXO4, FOXP1, FOXP3, FOXP4, FPGS, FRAS1, FREM2, FRMD4A, FRMD4B, FRMPD1, FRMPD3, FRMPD4, FSTL3, FTO, FUBP3, FXR2, FYB1, FYN, FYRD1, FZD10, FZD5, GAA, GAB3, GABBR2, GABPB1, GABRA4, GABRB2, GALNT10, GALNT13, GALNT14, GALNT16, GALNT6, GALNT9, GAN, GAPDHS, GARIN1A, GARIN4, GARRE1, GARS1, GAS2L1, GAS6, GAS7, GATA3, GATA6, GATAD2A, GATD1, GCNA, GDI1, GFOD1, GFRA4, GGN, GIT2, GJB6, GLB1, GLI3, GLI4, GLIS2, GLRA1, GLYCTK, GMDS, GMEB2, GNA11, GNA12, GNA13, GNAO1, GNB1, GNB1L, GNG12, GNG2, GNG7, GOLGA3, GOLIM4, GOLM1, GOLPH3, GP1BB, GPATCH1, GPBAR1, GPBP1L1, GPC3, GPC6, GPD2, GPLD1, GPR107, GPR135, GPR153, GPR157, GPR35, GPR4, GPR75, GPRIN1, GPSM1, GRAMD1B, GRAP, GREB1, GREM2, GRIA4, GRIK2, GRIK3, GRIK4, GRIN1, GRIN2B, GRIN2C, GRIN2D, GRK2, GRK3, GRK5, GSE1, GSTO2, GTF3C5, GTPBP2, GXYLT1, GYPC, GZF1, HACL1, HADH, HAPLN4, HBM, HCFC1, HCFC2, HCN2, HDAC11, HDAC4, HDAC5, HDDC2, HDLBP, HEATR4, HEATR5B, HEBP1, HECTD2, HECW1, HELZ, HERC3, HERC5, HES6, HEXA, HEYL, HIC1, HIF3A, HINFP, HIP1, HIVEP1, HIVEP3, HK1, HLF, HMGA2, HMGB3, HMX3, HNRNPU, HNRNPUL1, HOMER2, HOMER3, HOPX, HOXA11, HOXA2, HOXB5, HOXB6, HOXC6, HPCAL4, HPRT1, HPS1, HPSE2, HRH3, HS1BP3, HSD11B1L, HSD17B1, HSD17B7, HSF2BP, HSPB2, HSPBP1, HSPG2, HTR4, HTRA1, HTT, HYKK, IARS1, ICA1, ICAM5, ICOSLG, IDI1, IFFO2, IFI30, IFNAR1, IFT140, IFT25, IFT38, IFT46, IGDCC4, IGF1R, IGF2BP1, IGF2R, IGFBP4, IGFBP6, IGSF10, IKZF1, IKZF2, IL11, IL12RB1, IL15RA, IL16, IL17C, IL17RB, IL17RC, IL20RA, IL34, IL3RA, IL4I1, IL6R, ILDR1, ILRUN, IMMP2L, IMPA2, ING1, INO80C, INPP4A, INPP5A, INPP5B, INPP5D, INPPL1, INSM1, INSR, INSRR, INTS2, INTS6, IQANK1, IQGAP2, IQSEC2, IQSEC3, IRF2, IRF2BP1, IRF6, IRF7, IRGQ, IRS2, ISG20L2, ISM1, ISYNA1, ITFG1, ITGA7, ITGA9, ITGB1, ITGB2, ITGB4, ITPKB, ITPR1, ITPR2, ITPR3, ITPRIPL1, ITSN1, IZUMO4, JADE1, JADE3, JAKMIP1, JAML, JDP2, JSRP1, KALRN, KANK1, KANK3, KANSL2, KANSL3, KAT6A, KATNIP, KAZALD1, KBTBD11, KBTBD12, KCNA3, KCNAB1, KCNC2, KCNC4, KCND1, KCND2, KCND3, KCNE2, KCNG3, KCNH1, KCNH2, KCNH3, KCNIP4, KCNJ12, KCNJ16, KCNK10, KCNN1, KCNN3, KCNN4, KCNQ1, KCNQ5, KCP, KCTD1, KCTD12, KCTD17, KCTD6, KDM1A, KDM1B, KDM2B, KDM4C, KDM6A, KDM6B, KDM7A, KDM8, KHDRBS2, KHSRP, KIAA0040, KIAA0513, KIAA0930, KIAA1191, KIAA1549L, KIF17, KIF1A, KIF1C, KIF20B, KIF26A, KIF26B, KIF4A, KIF5B, KIF6, KIRREL3, KIT, KLF16, KLF2, KLF7, KLHDC8B, KLHL13, KLHL18, KLHL25, KLHL29, KLHL32, KLHL35, KLRG1, KMT5B, KNDC1, KPNA3, KRAS, KRI1, KRT71, KRT72, KRT80, KSR1, KSR2, KTN1, L3MBTL3, L3MBTL4, LAIR1, LAMA5, LAMC1, LAMTOR3, LAPTM4B, LAPTM5, LARGE1, LARGE2, LARP4, LARS2, LATS2, LCORL, LCT, LDAH, LDB3, LDLRAD3, LDLRAP1, LDOC1, LETM1, LGI2, LGR6, LHFPL6, LIFR, LIMA1, LIMD1, LIMK2, LIMS2, LIN52, LIN54, LINGO1, LINGO2, LIPA, LIPC, LMF1, LMNA, LMNB2, LMO7, LMTK1, LNPK, LNX1, LOXHD1, LOXL1, LOXL2, LPAR1, LPAR5, LPGAT1, LPO, LPP, LRBA, LRCH1, LRGUK, LRIG1, LRP1, LRP5, LRRC1, LRRC10B, LRRC20, LRRC32, LRRC42, LRRC47, LRRC56, LRRC8C, LRRC8D, LRRFIP1, LRRN4, LRSAM1, LRTM2, LSAMP, LSM14B, LSM6, LTBP3, LTBP4, LUZP1, LY6E, LYPD4, LYSMD2, LYZ, LZTS3, MAB21L4, MACF1, MACROD1, MAD1L1, MAD2L1, MAGI1, MAGI2, MAJIN, MAK, MAL, MALRD1, MAML1, MAML3, MAMLD1, MAN1C1, MAN2A2, MAOA, MAP1B, MAP2, MAP2K3, MAP2K4, MAP3K11, MAP3K12, MAP3K15, MAP4K1, MAP4K4, MAPK11, MAPK14, MAPK15, MAPK1IP1L, MAPK7, MAPK9, MAPKAPK2, MAST1, MAST2, MAST3, MATR3, MAZ, MBD5, MBNL2, MBOAT7, MBP, MBTPS1, MCAM, MCC, MCF2L, MCF2L2, MCM9, MCMDC2, MCOLN2, MCPH1, MCRIP1, MCTP1, MDGA2, MDK, ME2, MECOM, MED12L, MEDAG, MEF2A, MEGF11, MEGF6, MEGF8, MEIOB, MEIS1, MEST, METTL25B, MFN2, MFNG, MGAM, MGLL, MGMT, MGST1, MIB1, MIB2, MICOS13, MID1, MID1IP1, MIDN, MIER2, MIIP, MINDY1, MINDY2, MIPEP, MKS1, MKX, MLLT1, MLLT10, MLLT3, MLLT6, MME, MMP2, MMP20, MMP25, MN1, MND1, MNMIP1, MNS1, MNT, MOB2, MOB3A, MOB3B, MOG, MOK, MON1A, MORN1, MORN3, MOSPD2, MPDU1, MPHOSPH9, MPND, MPO, MPP3, MPPED1, MPRIP, MPST, MRC1, MRM2, MROH1, MRPL14, MRPL39, MRPS2, MRPS26, MRPS7, MRPS9, MRS2, MRTFA, MRTFB, MSH6, MSI2, MSRA, MSX1, MT-ATP6, MT-ATP8, MT-CO1, MT-CO2, MT-CO3, MT-CYB, MT-ND1, MT-ND2, MT-ND3, MT-ND4, MT-ND4L, MT-ND5, MT-ND6, MTHFD1, MTHFD2L, MTMR7, MTOR, MTUS1, MTUS2, MUC2, MUC3A, MUC5B, MUC6, MUS81, MVB12B, MXRA8, MYBL1, MYBL2, MYH10, MYH15, MYH7B, MYL5, MYLIP, MYLK3, MYO16, MYO1C, MYO1H, MYO5B, MYO6, MYO9B, MYPOP, MYRF, MYRIP, MYT1L, N4BP2, NAA25, NAALADL1, NACC2, NADK, NAGS, NALF2, NAP1L5, NAPEPLD, NARS1, NAV1, NAV2, NBAS, NBEAL2, NCAM1, NCAPH, NCEH1, NCMAP, NCOA7, NCOR2, NDEL1, NDFIP1, NDP, NDST1, NDUFAF7, NDUFS4, NDUFS6, NDUFS8, NECTIN3, NEDD4, NEDD9, NEK10, NEK11, NEK6, NELFA, NELL1, NEURL3, NEURL4, NEUROG3, NF1, NFASC, NFAT5, NFATC1, NFATC2, NFE2L2, NFE2L3, NFIA, NFIC, NFYB, NHS, NIBAN1, NIBAN2, NIFK, NIM1K, NIN, NIP7, NKAPL, NKD1, NLRC5, NLRP6, NMNAT2, NNT, NOL3, NOL4L, NOP56, NOS2, NOSIP, NOTCH1, NOXA1, NPAS1, NPAS2, NPHP4, NPHS2, NPR1, NPR3, NPTX1, NR2C2, NR2F6, NR4A3, NR5A1, NRCAM, NRDE2, NREP, NRG2, NRIP1, NRIP3, NRN1, NRTN, NRXN2, NRXN3, NSD1, NSD2, NSG1, NSUN2, NT5C, NT5C3B, NTN1, NTNG2, NTRK2, NUAK2, NUB1, NUDCD3, NUMBL, NUP153, NUP210, NUP210L, NVL, NXNL2, NXPH1, NXPH4, NYX, OAS3, OBSCN, OCIAD2, OCLN, ODAD1, ODAD3, ODF4, OGDH, OGFR, OLFM1, OOEP, OPA3, OPHN1, ORAI2, OSBP2, OSBPL10, OSBPL3, OSBPL5, OTOL1, OTUB1, OTUD5, OTUD7A, OXR1, OXSR1, P2RY2, P2RY8, PACSIN1, PACSIN2, PADI1, PAFAH2, PAG1, PAK2, PAK3, PAK4, PALM3, PAM, PANK1, PAOX, PAPLN, PAPSS1, PAPSS2, PAQR7, PARD6G, PARK7, PARM1, PARN, PARP10, PARP16, PARVB, PATJ, PBX1, PBX2, PCARE, PCBD2, PCDH15, PCDH7, PCDH9, PCED1B, PCID2, PCNT, PCNX1, PCSK1N, PCSK5, PCSK7, PCYT1A, PDCD7, PDE3B, PDE6B, PDE8A, PDE9A, PDGFA, PDGFC, PDGFD, PDIK1L, PDK2, PDK3, PDPR, PDXK, PDZD2, PECR, PEG10, PEG3, PEMT, PER2, PERP, PEX14, PFAS, PFKFB3, PGAM2, PGLYRP2, PGRMC1, PHACTR1, PHAX, PHC2, PHF1, PHF12, PHF13, PHF14, PHF2, PHF21A, PHF21B, PHLPP1, PI16, PIBF1, PID1, PIEZO1, PIK3AP1, PIK3CD, PIK3IP1, PIK3R5, PIM1, PIP4K2A, PIP4K2B, PIP5K1B, PIP5KL1, PIR, PITPNC1, PITPNM2, PITPNM3, PITX3, PKD1, PKDCC, PKM, PKNOX2, PLA2G10, PLAGL1, PLCB1, PLCB4, PLCL2, PLD5, PLEC, PLEKHA7, PLEKHD1, PLEKHG1, PLEKHS1, PLIN1, PLP2, PLPPR3, PLPPR4, PLXDC2, PLXNA1, PLXNA2, PLXNA3, PLXNB2, PLXNB3, PLXNC1, PM20D2, PMEPA1, PMS2, PNPLA1, PNPLA3, PNPLA6, PNPLA7, POC1B, PODXL, POFUT2, POFUT3, POFUT4, POGLUT3, POLE, POLQ, POLR1A, POLR2H, POLR3E, PORCN, POU2F2, PP2D1, PPA1, PPA2, PPARA, PPARGC1B, PPDPF, PPFIA3, PPM1A, PPM1H, PPM1K, PPM1L, PPM1N, PPP1R12A, PPP1R13B, PPP1R14A, PPP1R14B, PPP1R37, PPP1R3F, PPP1R7, PPP1R9A, PPP1R9B, PPP2CB, PPP2R3A, PPP2R3B, PPP2R5C, PPP2R5E, PPP6R1, PPP6R3, PRAG1, PRAME, PRDM11, PRDM15, PRDM16, PRDX2, PRELID2, PRELID3A, PRG2, PRICKLE1, PRICKLE2, PRIMPOL, PRKAR2B, PRKCA, PRKCB, PRKCE, PRKCH, PRKCZ, PRKN, PRKX, PRMT8, PROSER2, PRPS1, PRPS2, PRPSAP1, PRR5L, PRRC1, PRRT4, PRSS12, PRTFDC1, PRTG, PRUNE2, PSD3, PSD4, PSEN2, PSMA5, PSMB11, PSMC1, PSMG1, PTGDR2, PTGER4, PTGR3, PTPMT1, PTPN12, PTPN13, PTPN14, PTPN23, PTPRCAP, PTPRE, PTPRG, PTPRN, PTPRN2, PTPRR, PTPRS, PTPRT, PTPRU, PTRH1, PTX3, PVALB, PVR, PXDC1, PXDN, PXK, PXMP2, PXYLP1, PYCR2, PYGL, PYGM, PYGO1, PYY, QRICH2, QSOX1, QTGAL, RAB11FIP2, RAB22A, RAB27B, RAB3IL1, RAB40C, RAB6B, RAB9A, RABGEF1, RAC1, RAD54L, RADIL, RAE1, RAI1, RAI2, RALGAPA1, RAMAC, RANBP3, RAP1GAP2, RAPGEF1, RAPGEF4, RARA, RARB, RASAL2, RASAL3, RASGRF1, RASGRP1, RASGRP2, RASGRP3, RASSF2, RASSF7, RASSF8, RBFOX3, RBL1, RBM19, RBM46, RBM47, RBMS1, RBPMS2, RCAN2, RCBTB2, RCOR2, REEP5, RELA, RERE, REST, RETN, RETREG1, RFFL, RFTN1, RFX2, RFX8, RGL1, RGL3, RGMA, RGS10, RGS11, RGS12, RGS3, RGS6, RHBDL3, RHEB, RHOA, RHOBTB1, RHOBTB3, RHOC, RIDA, RIMBP2, RIMKLB, RIN2, RIN3, RING1, RIOX2, RIPOR2, RLIM, RNASEH2A, RNASEK, RNF10, RNF121, RNF128, RNF144A, RNF150, RNF166, RNF187, RNF19B, RNF213, RNF214, RNF216, RNF217, RNF222, RNFT2, ROBO1, ROCK2, ROPN1L, ROR2, RORB, RORC, RP2, RPH3A, RPH3AL, RPL13A, RPL3, RPL35, RPP38, RPTOR, RPUSD1, RREB1, RRM2B, RSPH1, RSPH14, RTF1, RTKN, RTN1, RTN2, RUFY1, RUFY4, RUNX1, RUNX1T1, RUNX2, RYR1, S1PR1, S1PR5, SACK1H, SACM1L, SAMD4A, SAMD4B, SAMD7, SAP30BP, SARDH, SARM1, SASH1, SAT1, SATB2, SAXO2, SAXO4, SBK1, SBNO1, SCAF11, SCAF8, SCAMP2, SCAPER, SCARB1, SCARF2, SCCPDH, SCD5, SCG5, SCML1, SCML4, SCN2B, SCN3B, SCN8A, SCTR, SCYL3, SDC4, SDCCAG8, SDE2, SDHAF2, SDK1, SEC14L5, SELENOO, SEMA4B, SEMA4C, SEMA4D, SEMA4F, SEMA5B, SEMA6C, SEMA6D, SENP6, SEPTIN14, SEPTIN8, SEPTIN9, SERGEF, SERPINA12, SERPINA4, SERPINB9, SERTAD2, SERTAD3, SESN3, SET, SETD6, SFRP1, SFT2D2, SGCD, SGCE, SGMS1, SGPP2, SGSM2, SH2B1, SH2D4A, SH2D7, SH3BP4, SH3BP5, SH3BP5L, SH3KBP1, SH3PXD2A, SH3PXD2B, SH3TC2, SHANK1, SHANK2, SHB, SHC2, SHC3, SHCBP1L, SHMT2, SHROOM2, SHROOM3, SHROOM4, SHTN1, SIAH2, SIK1, SIK3, SIPA1L2, SIRPA, SIRT2, SLA, SLBP, SLC13A1, SLC16A12, SLC16A2, SLC16A5, SLC16A6, SLC17A7, SLC18A2, SLC19A1, SLC1A1, SLC1A2, SLC20A2, SLC22A23, SLC22A4, SLC22A5, SLC23A2, SLC25A13, SLC25A15, SLC25A25, SLC25A43, SLC25A48, SLC25A6, SLC27A1, SLC27A4, SLC27A5, SLC29A1, SLC29A3, SLC2A1, SLC2A9, SLC30A7, SLC34A3, SLC35B4, SLC35F3, SLC37A1, SLC38A1, SLC39A11, SLC43A3, SLC44A1, SLC44A5, SLC46A2, SLC4A2, SLC4A8, SLC4A9, SLC5A11, SLC66A2, SLC66A3, SLC6A12, SLC6A7, SLC7A2, SLC9A3, SLC9D1, SLCO3A1, SLCO4A1, SLCO5A1, SLIT1, SLITRK5, SLX9, SMAD4, SMARCA2, SMARCD3, SMC3, SMG1, SMIM15, SMIM19, SMO, SMPD3, SMTNL2, SND1, SNN, SNRK, SNTB1, SNURF, SNX17, SNX18, SNX24, SNX33, SNX9, SOCS1, SOCS5, SOCS6, SOCS7, SOD3, SORBS1, SORBS2, SORBS3, SORCS2, SORCS3, SORL1, SOWAHD, SP100, SPARC, SPATA6, SPECC1L, SPHK1, SPI1, SPIN1, SPINDOC, SPINT2, SPIRE1, SPMIP7, SPNS3, SPRING1, SPTA1, SPTBN4, SRCIN1, SRD5A1, SRD5A3, SREBF1, SRGN, SRP9, SRPK2, SRSF6, SRSF9, SSBP2, SSBP3, SSH1, SSPN, SSR1, SSTR1, ST3GAL1, ST3GAL3, ST3GAL5, ST6GAL1, ST6GALNAC2, ST6GALNAC3, ST8SIA5, STAG1, STAG2, STAR, STARD8, STAU1, STBD1, STC2, STIM2, STK10, STK33, STK39, STK4, STMN1, STN1, STOM, STON1, STON2, STOX1, STOX2, STRN, STUB1, STUM, STX8, STXBP1, STXBP4, STXBP6, SUGCT, SUGP1, SULF2, SUMO1, SUN1, SUPT3H, SUSD1, SUSD3, SUSD4, SUV39H1, SV2B, SV2C, SVEP1, SWAP70, SYCE2, SYCP3, SYN1, SYNCRIP, SYNDIG1L, SYNE1, SYNE3, SYNGR1, SYNGR3, SYNJ2, SYNPO, SYS1, SYT13, SYT3, SYT7, SYT9, SZRD1, TAB3, TACC1, TACC2, TACR1, TACR2, TAF1, TAF3, TAF4, TAF6, TAFA5, TALDO1, TAOK1, TARBP2, TBC1D13, TBC1D14, TBC1D22A, TBC1D2B, TBC1D8, TBL1X, TBX20, TBX6, TBXA2R, TCAF1, TCEAL1, TCEAL3, TCF20, TCF25, TCF7L2, TCFL5, TCHP, TCTA, TDRD9, TEAD4, TEF, TENM4, TENT4B, TERF2, TERT, TESK1, TESMIN, TEX29, TEX35, TFCP2L1, TFDP1, TFE3, TFEB, TFIP11, TG, TGFBI, TGFBR3, TGIF1, TGIF2, THBS4, THSD7A, TIAM1, TIAM2, TIFA, TIGD5, TIMP2, TK2, TKFC, TLCD3A, TLE1, TLE7, TLNRD1, TM6SF2, TMC6, TMC8, TMCC3, TMED10, TMED3, TMEFF2, TMEM107, TMEM119, TMEM123, TMEM131L, TMEM132D, TMEM147, TMEM14A, TMEM164, TMEM169, TMEM18, TMEM187, TMEM200B, TMEM200C, TMEM204, TMEM223, TMEM250, TMEM52, TMEM53, TMEM59L, TMEM63A, TMEM63B, TMEM63C, TMEM65, TMEM91, TMPRSS2, TMPRSS5, TMPRSS7, TMPRSS9, TNFRSF4, TNKS2, TNNI3, TNR, TNRC6C, TNS1, TOM1L2, TOR1A, TOR3A, TOX2, TP53BP1, TP53BP2, TP53I13, TP73, TPBG, TPCN1, TPH2, TPP2, TPPP3, TPST1, TPST2, TRAF2, TRAF3, TRAF4, TRAM2, TRAPPC10, TRAPPC11, TRAPPC14, TRDMT1, TREML2, TRERF1, TRIB3, TRIL, TRIM3, TRIO, TRMU, TROAP, TRPC6, TRPM2, TRPM4, TRPM8, TRPV2, TRPV6, TRRAP, TSC22D3, TSGA10, TSHZ2, TSHZ3, TSNARE1, TSPAN18, TSPAN2, TSPAN4, TSPAN6, TSR1, TSSK3, TST, TTBK1, TTC16, TTC19, TTC28, TTC39C, TTF2, TTLL11, TTYH1, TTYH2, TUBB1, TUBB6, TUT4, TWIST2, TXNRD2, TYK2, TYSND1, TYW2, UBA1, UBAC1, UBAC2, UBALD1, UBASH3B, UBE2D2, UBE2D3, UBE2F, UBE2G2, UBE2M, UBE2O, UBE3C, UBL3, UBR5, UBXN11, UBXN6, ULK4, UMODL1, UPB1, UPK1A, UROS, USH2A, USP10, USP12, USP13, USP2, USP20, USP27X, USP34, USP40, USP49, UST, UTS2R, UXS1, VAC14, VANGL1, VANGL2, VAPB, VASH1, VAV2, VAV3, VDAC3, VILL, VIPR1, VIPR2, VIT, VOPP1, VPS13A, VPS13B, VPS13D, VPS26C, VPS33B, VPS35L, VPS37C, VPS37D, VPS51, VPS53, VSIG8, VSTM4, VTN, VWA2, VWA5A, VWA5B2, VWA8, VWCE, VWDE, WASHC1, WBP2NL, WDFY2, WDFY4, WDR20, WDR27, WDR35, WDR5B, WDR88, WDR97, WEE1, WFS1, WHAMM, WHRN, WIPF3, WNK2, WNT10A, WNT11, WNT6, WNT8B, WSB1, WWOX, WWP2, XKR5, XPNPEP2, XPO1, XRCC4, XRRA1, XYLT2, YIF1B, YJU2, YPEL1, YPEL3, YWHAH, ZAR1, ZBTB10, ZBTB17, ZBTB2, ZBTB33, ZBTB38, ZBTB4, ZBTB45, ZBTB7B, ZC3H12D, ZC3H18, ZC3H3, ZC3H7A, ZC3H7B, ZC3HAV1L, ZCCHC14, ZDBF2, ZDHHC1, ZDHHC17, ZEB2, ZER1, ZFAND1, ZFAND2A, ZFAND2B, ZFAND3, ZFAND4, ZFAND6, ZFAT, ZFHX2, ZFHX3, ZFHX4, ZFP36L2, ZFP41, ZFPM1, ZFR, ZFX, ZFYVE28, ZIC2, ZMIZ1, ZMYND15, ZNF185, ZNF239, ZNF286A, ZNF326, ZNF354C, ZNF365, ZNF367, ZNF407, ZNF423, ZNF503, ZNF516, ZNF521, ZNF618, ZNF621, ZNF652, ZNF668, ZNF703, ZNF704, ZNF71, ZNF713, ZNF74, ZNF75D, ZNF768, ZNF84, ZNHIT3, ZP1, ZPBP, ZPBP2, ZSCAN1, ZSCAN10, ZSCAN12, ZSWIM6, ZSWIM7, ZYX
